Paper: PMC13798179
Gene lists read by software from the paper's tables and supplementary files (Rummagene). Names were converted to human gene symbols, whatever the organism studied; row order is not kept.

Column: FEB4-9999-0-s002.xlsx-S1A-homologues-Unnamed_1; FEB4-9999-0-s002.xlsx-S1A-homologues-Unnamed_4; FEB4-9999-0-s002.xlsx-S1B-lines-Human_Symbol
Genes (77): LTN1, VPS26C, SUMO3, UBE2G2, TMPRSS2, RRP1, CBS, SLC37A1, TIAM1, RSPH1, WDR4, POFUT2, ATP5PF, TPTE, PRMT2, SH3BGR, MCM3AP, RBM11, MRPL39, ABCG1, BRWD1, GET1, SCAF4, GABPA, SOD1, CFAP410, CBR3, PDXK, USP25, ADAMTS5, HLCS, UBASH3A, PWP2, LCA5L, DYRK1A, KCNJ6, ADARB1, DOP1B, ADAMTS1, GRIK1, PFKL, LRRC3, MX2, C2CD2, U2AF1, PKNOX1, SAMSN1, KCNJ15, TSPEAR, ITGB2, PCNT, RWDD2B, SIM2, POTED, PDE9A, HEMK2, PIGP, CHAF1B, CCT8, HSPA13, ETS2, BACE2, TTC3, TMPRSS3, SIK1, CRYAA, PSMG1, AGPAT3, USP16, TRAPPC10, DSCAM, B3GALT5, MX1, SLX9, RRP1B, ERG, SETD4
